Paper: PMC4890825
Source: Rummagene, which extracts columns of genes from supplementary tables. Genes are given as human symbols even where the study used another organism, and not in the table's order.

Column: fpc-26-28-s009.docx-0-Gene
Caption: SUPPLEMENTARY MATERIAL
Genes (12): CYP1B1, SLCO2B1, SLCO1B1, ADH7, MC1R, SLC3A1, ABCA1, F5, ADH4, ALDH2, ALDH1A3, VKORC1

Column: fpc-26-28-s010.docx-0-Gene
Caption: SUPPLEMENTARY MATERIAL
Genes (11): TLR6, MCM6, ABCB11, ABCC11, ALDH2, VKORC1, SLCO2B1, SLCO1B1, ADH7, ADH4, MC1R

Column: fpc-26-28-s007.docx-0-Gene
Caption: SUPPLEMENTARY MATERIAL
Genes (15): GSR, ALDH5A1, ERCC1, ERCC5, SLC10A2, CPQ, PCMT1, ABCA4, SLC13A3, ACO1, HLA-E, ABCC4, UBD, ALDH3B1, ABCG1

Column: fpc-26-28-s008.docx-0-Gene
Caption: SUPPLEMENTARY MATERIAL
Genes (13): ABCG1, GSTA4, CES1, MCM6, CYP4F12, UBD, UGT2B17, ERCC5, SULT2B1, SFTA2, NOTCH4, ABCA4, TRIM31
